Paper: PMC2605750
Gene lists read by software from the paper's tables and supplementary files (Rummagene). Names were converted to human gene symbols, whatever the organism studied; row order is not kept.

Column: 1755-8794-1-57.nxml--Gene_symbol
Caption: analysis, we focused on those first 10 genes from the highest ranking probe-list (Table **3**)  Methylation status using COBRA of the 10 highest-ranking gene promotersDAZLADARB1SYCP3AUTS2NNATSSTHTRA3ZFP42NPTX1GDACCNA1
Genes (11): ADARB1, AUTS2, CCNA1, DAZL, GDA, HTRA3, NNAT, NPTX1, SST, SYCP3, ZFP42
